Source: Rummagene, which extracts columns of genes from supplementary tables. Genes are given as human symbols even where the study used another organism, and not in the table's order.

Genes (11): PAX6 CUX1 HOXB4 SATB2 FOXG1 OLIG2 MAP2 OTX2 SLC17A7 BCL11B MNX1
Column: pone.0085932.s006.docx-0-Antibody
Caption: and then blocked in 3% goat or donkey serum, followed by incubation with primary (**Table S2**)  List of antibodies. (DOCX)  Click here for additional data file

Genes (13): HOXA2 EMX2 LHX2 HOXB4 POU5F1 OTX2 NANOG HOXC4 GAPDH DACH1 NKX2-1 PAX6 OTX1
Column: pone.0085932.s005.docx-0-Gene
Caption: and the qbase PLUS software (Biogazelle) for statistical comparisons. Primer sequences are provided in **Table S1**  List of primers. (DOCX)  Click here for additional data file

Paper: PMC3895023
